Paper: PMC6533741
Gene lists read by software from the paper's tables and supplementary files (Rummagene). Names were converted to human gene symbols, whatever the organism studied; row order is not kept.

Column: 12920_2019_Article_535.nxml--Gene_symbol
Caption: and one unknown miRNA families: the miR-27 family (hsa-miR- 27b- 3p, 23 CL/P genes), miR-12**4**  Human CL/P genes targeted by at least two microRNA (miRNA) familiesEN2YOD1FZD6HECTD1GREM1HOXB3PAX6RAD51CHD7EYA1RUNX2FGF1FGFR1GABRB3FGFR2JARID2CRISPLD2FOXP2TANC2DVL2DCAF7BCL2SATB2FGF2SMAD2DMDWNT5ANOGNTN1FOXG1RHPN2WNT5BJAG2FOXF2PDGFCCBSBAG4MAFBPAX7WNT3ATFAP2ATPM1GCH1KIF2AMYH9TP63PAX3
Genes (167): FOXG1, NAT1, PRSS35, SMAD2, MROH7, CYP2E1, PDGFC, TANC2, YOD1, FGF2, GCH1, GAD1, ABCA4, TULP4, MTRR, GSTT1, MGAM, CLPTM1, WNT3A, SMAD1, MRPL53, DICER1, HKDC1, NTN1, ACSS2, LHX8, BMP4, TPH2, DVL2, PAX1, TGFB2, MMP3, RHPN2, MSX1, VAX1, FGF1, TOX3, CR1, SUMO1, GSTP1, FGF3, COL4A3, MID1, CPAP, GREM1, PAX7, WNT9B, EVC, TP63, ASS1, PAX3, ESRRG, KISS1R, TEX11, ARHGAP29, PAX9, BRIP1, TGFB3, RPS26, GSTM1, TAF1B, EYA1, EVC2, SERPINA6, MSX2, DMD, MTHFD1, MMP9, COL21A1, PRSS1, PAH, CHD7, RAD51, ADGRL2, RYK, PARVA, ABCB1, TPM1, FAABTP, PHYH, WNT11, FZD6, RFC1, MTHFR, FGFR1, FGF18, RECQL5, EFNB1, E2F1, PCYT1A, GLI2, ADAMTS20, CRISPLD2, GABRB3, DHFR, CYP1A1, COL4A4, WNT5A, COL4A2, KIF7, WNT6, RAD54B, PEMT, MAFB, F13A1, SOX9, EIF2B3, STK32B, WNT10A, DLX1, RUNX2, HECTD1, AXIN2, WNT3, NAT2, PHF8, SEC16A, NECTIN3, TGFA, CYRIA, PKP1, SYNE3, REG3A, MYH9, BCL3, FOXP2, NECTIN2, KRT18, LACTB, FGFR2, VAX2, JAG2, JARID2, KIF2A, TGFB1, ZNF385B, SPRY1, REN, TFAP2A, PTCH1, BAG4, NOG, AQP7, DCAF7, CDH1, BHMT2, BLM, RARA, MTR, ADH1C, NECTIN1, TYMS, FGF10, IRF6, CBS, SLC6A4, VWA8, CDH2, BMPR1B, TCN2, TIMP2, SATB2, TBX22, WNT5B, FOXE1, TNS1, FOXF2
